Gene lists read by software from the paper's tables and supplementary files (Rummagene). Names were converted to human gene symbols, whatever the organism studied; row order is not kept.

Genes (762): AAR2, ABCC10, ABHD12, ABHD13, ACOT8, ACSS1, ACTR5, ADCK5, ADIPOR2, ADISSP, ADNP, ADRM1, AFDN, AGPAT5, AKAP10, AKAP11, ALDH3A2, ALG11, ALG5, ALKBH5, ANKEF1, ANKRD10, ANKRD46, AP3M2, AP3S1, AP5S1, APC, APMAP, ARFGAP1, ARFGEF1, ARFRP1, ARHGAP39, ARHGEF10, ARHGEF5, ARHGEF7, ARK2N, ARMC1, ASB13, ASH2L, ASXL1, ATAD2, ATG12, ATP11A, ATP6V1B2, ATP6V1C1, ATP6V1H, ATP7B, ATP9A, ATPAF2, AVL9, AZIN1, B3GLCT, BAG4, BCAS4, BCKDHB, BCL2L1, BIN3, BIVM-ERCC5, BOP1, BPNT2, BRF2, BTBD3, C17orf100, C8orf33, C8orf44-SGK3, C8orf76, C8orf82, CA13, CABLES1, CABLES2, CACNA1C, CACNA2D4, CARS2, CBX3, CCAR2, CCDC122, CCDC25, CCDC91, CDADC1, CDC16, CDC25B, CDCA2, CDK5RAP1, CDK8, CDS2, CEBPB, CENPB, CEP120, CEP162, CEP250, CHAMP1, CHD7, CHLSN, CHMP4B, CHMP4C, CHMP7, CHRAC1, CLN8, CLVS1, CLYBL, CNOT7, COG3, COL9A3, COMMD5, COMMD7, COPS5, COX6C, CPAP, CPNE1, CPNE3, CPSF1, CRACR2A, CRLS1, CRNKL1, CRYL1, CSE1L, CSNK2A1, CSPP1, CST3, CSTF1, CTNNBL1, CTSA, CTSZ, CUL4A, CXXC1, CYC1, CYCS, CYRIB, DBNDD2, DCAF13, DCP1B, DCTN6, DCUN1D2, DDHD2, DDRGK1, DDX27, DECR1, DEFB1, DENND3, DERL1, DHRS12, DHRS7B, DHX30, DHX35, DIDO1, DIS3, DMTN, DNAAF11, DNAAF5, DNAH11, DNAJC5, DNMT3B, DNTTIP1, DOCK5, DOCK9, DOP1A, DPM1, DPY19L4, DRG2, DSCC1, DSN1, DSTN, DYNLRB1, DZANK1, E2F5, EBAG9, EDEM2, EEF1D, EFR3A, EIF2S2, EIF3E, EIF3H, EIF4EBP1, EIF6, ELAC1, ELF1, ELMO2, ELOC, ELP2, ELP3, EMC2, ENTPD4, ENTPD6, ENTREP3, ENY2, EPG5, EPHX2, EPPK1, ERC1, ERCC5, ERGIC3, ERI1, ERICH1, ERLIN2, ESCO2, ESD, ESF1, EXOSC4, EXT1, F10, FAM110A, FAM217B, FAM91A1, FARS2, FASTKD5, FBXO16, FBXO25, FDFT1, FEM1C, FHIP2B, FKBP1A, FKBP4, FLII, FNDC3A, FNTA, FOXM1, FOXO1, FRMD1, FZD3, GDAP1, GGACT, GGH, GGT7, GID4, GID8, GINS1, GINS4, GLOD4, GMEB2, GOLGA7, GOLGA8A, GPAA1, GPALPP1, GPAT4, GRHL2, GRINA, GSDMD, GSR, GSS, GTF2E2, GTF2F2, GTF3A, GTPBP2, GZF1, HELZ2, HGSNAT, HIVEP1, HM13, HMBOX1, HMGB1, HNF4A, HNF4G, HOOK3, HSBP1L1, HSD17B4, HSF1, HSP90AB1, HSPH1, HYCC1, IBTK, IDH3B, IER3IP1, IFT52, IFT88, IKBKB, IL7, IMPA1, ING1, INTS10, INTS15, INTS6, INTS8, INTS9, IPO5, IRAK1BP1, IRS2, ITCH, ITGAE, ITM2B, ITPA, JAK2, JPH1, KAT6A, KATNAL1, KBTBD12, KBTBD6, KCTD1, KCTD9, KDM4C, KDM5A, KIAA0753, KIAA1217, KIAA1328, KIF16B, KIF3B, KIFC2, KPNA3, LACC1, LAMP1, LAPTM4B, LEPROTL1, LHFPL3, LIAT1, LIG4, LNX2, LONRF1, LPIN2, LRATD2, LRCH1, LRRC14, LRRC75A, LSM1, LSM14B, LSM5, LYN, LYNX1, LYPLA1, LZTS3, MACC1, MACROD2, MAD2L1BP, MAF1, MAK16, MAL2, MALSU1, MAN2A1, MAP1LC3A, MAP2K3, MAP2K4, MAPK7, MAPRE1, MAVS, MBD1, MBD2, MBNL2, MBP, MCM8, MCPH1, ME1, ME2, MED30, MED31, MFHAS1, MGME1, MICU2, MICU3, MIEF2, MIMS1, MIMS2, MIPEP, MKKS, MOCS3, MPHOSPH8, MPRIP, MRGBP, MRPL13, MRPL15, MRPL57, MRPS26, MRPS31, MSRA, MTBP, MTCL2, MTDH, MTERF3, MTFR1, MTG2, MTIF3, MTMR6, MTMR9, MTRF1, MTSS1, MTUS1, MYBL1, MYBL2, MYCBP2, MYL12A, MYL12B, MYO5B, N4BP2L2, NAA16, NAA20, NANP, NATD1, NAXD, NCBP3, NCOA2, NCOA3, NCOA5, NCOA6, NDRG1, NDRG3, NDUFAF6, NDUFB9, NEIL2, NEK3, NELFCD, NFATC2, NFE2L3, NFIB, NFS1, NIPAL2, NOL4L, NOP56, NPC1, NRBP2, NSD3, NSFL1C, NSMAF, NSMCE2, NTAQ1, NTF3, NUDCD1, NUDCD3, NUFIP1, NUP58, NUP93, NXT1, OBI1, OGFR, OPLAH, OSBPL2, OSER1, OTUD6B, OVOL2, OXR1, PABPC1, PAG1, PAN3, PARP10, PARP11, PARP4, PBK, PCED1A, PCID2, PCIF1, PCM1, PCMTD1, PCMTD2, PCNA, PDP1, PDRG1, PDS5B, PDX1, PDXDC1, PEDS1, PEDS1-UBE2V1, PEX2, PFDN4, PFKP, PGGT1B, PGM3, PHACTR3, PHF11, PHF20, PHIP, PHLPP1, PIBF1, PIGU, PINX1, PITPNB, PITPNM3, PLAGL2, PLCB1, PLCB4, PLCG1, PLEC, PLEKHA2, PLEKHF2, PLPBP, PLPP5, PLTP, POFUT1, POFUT3, POLB, POLH, POLI, POLR1C, POLR1D, POLR1H, POLR3D, POMP, POP1, PPDPF, PPP1R16A, PPP2CB, PPP2R2A, PRELID3A, PRELID3B, PRKAR1B, PRP4K, PRPF6, PRPSAP2, PRRC1, PSD3, PSMA7, PSMF1, PTDSS1, PTK2, PTP4A3, PTPN1, PTPRA, PUF60, PXDC1, PXMP4, PYCR3, R3HCC1, RAB11FIP1, RAB20, RAB22A, RAB28, RAB2A, RAB5IF, RAD21, RAD51AP1, RAE1, RALGAPA2, RALGAPB, RALY, RASA3, RB1CC1, RBBP9, RBCK1, RBIS, RBM39, RCBTB1, RCBTB2, REEP4, RELCH, RHNO1, RIDA, RIN2, RMDN1, RNASEH2B, RNF114, RNF139, RNF170, RNF19A, RNF216, RNF24, RNF6, RNMT, ROMO1, RPH3AL, RPL30, RPL8, RPN2, RPRD1B, RPS18, RRM2B, RRS1, RTF2, RWDD2A, SAMD10, SAMD12, SAP18, SARAF, SCAND1, SCRIB, SDC4, SEC23B, SEH1L, SERINC3, SETDB2, SGCG, SGK3, SGSM2, SH2D4A, SHARPIN, SLC17A9, SLC20A2, SLC25A30, SLC25A32, SLC25A37, SLC2A4RG, SLC35H1, SLC39A14, SLC39A4, SLC45A4, SLC46A3, SLC52A2, SLC52A3, SLX4IP, SMAD2, SMAD4, SMAD7, SMCHD1, SMCR8, SMIM19, SMURF1, SNRPB, SNRPB2, SNX16, SNX2, SNX21, SNX5, SPAG1, SPATA13, SPATA2, SPRYD7, SQLE, SRC, SRFBP1, SRXN1, STARD13, STAU1, STAU2, STK24, STK3, STK35, STK4, STX16, SUGT1, SULF2, SUPT20H, SUPT3H, SYBU, SYS1, TACC1, TAF2, TAF4, TASP1, TATDN1, TBC1D20, TBC1D31, TCFL5, TCIM, TEAD4, TERF1, TGDS, TGIF2, TGIF2-RAB5IF, TGM2, TGS1, THADA, THAP1, THEM6, THSD1, TIGD5, TIMM21, TJAP1, TLDC2, TM2D2, TM9SF2, TM9SF4, TMEM11, TMEM230, TMEM255B, TMEM50A, TMEM65, TMEM67, TMEM68, TMEM70, TMEM74B, TMTC4, TMX3, TMX4, TNFRSF10A, TNFRSF10B, TNKS, TNNC2, TOM1L2, TOMM34, TONSL, TOP1, TOP1MT, TOP3A, TP53RK, TPD52, TPD52L2, TRAM1, TRAPPC9, TRIB1, TRIM13, TRIM35, TRMT6, TRPC4AP, TSC22D1, TTI1, TTI2, TTPA, TTPAL, TULP3, TXNL4A, TYW2, UBAC2, UBAP2, UBE2G1, UBE2V1, UBE2W, UBE3D, UBL3, UBOX5, UBR5, UBXN2B, UBXN8, UCHL3, UCKL1, UFL1, UPF3A, UQCC1, UQCRB, USP12, USP22, USPL1, UTP14C, UTP23, VAPA, VAPB, VCPIP1, VDAC3, VIRMA, VPS13B, VPS16, VPS28, VPS36, VPS37A, VPS53, VWA8, WASHC5, WBP4, WDR36, WNK1, WRN, WRNIP1, WWP1, XKR6, XPO4, XPO5, XPO7, XRN2, YES1, YIPF3, YTHDF1, YTHDF3, YWHAB, YWHAZ, ZC3H3, ZCCHC3, ZDHHC4, ZFAND1, ZFP41, ZFP64, ZFTRAF1, ZMYM5, ZNF16, ZNF18, ZNF250, ZNF251, ZNF318, ZNF337, ZNF34, ZNF343, ZNF395, ZNF572, ZNF623, ZNF696, ZNF7, ZNF706, ZNF707, ZSWIM1, ZSWIM3
Column: bjc2017208x8.xlsx-Table_Suplementaria_all_genes-Unnamed_3
Caption: Click here for additional data file

Genes (314): AAR2, ABHD12, ACTR5, ADIPOR2, ADRM1, AGO2, AKAP11, ALG5, ALKBH5, ANKEF1, ANKRD10, APMAP, ARFGAP1, ARFGEF1, ARHGAP39, ARHGEF7, ARK2N, ARMC1, ASH2L, ASXL1, ATG12, ATP6V1B2, ATP6V1C1, ATP6V1H, AZIN1, BCKDHB, BIN3, C8orf76, C8orf82, CARS2, CCAR2, CCDC25, CDC16, CDK5RAP1, CDS2, CENPB, CEP250, CHD7, CHMP7, CHRAC1, CNOT7, COMMD5, COMMD7, COPS5, CPNE1, CPNE3, CPSF1, CRLS1, CRNKL1, CSNK2A1, CSPP1, CSTF1, CTNNBL1, CUL4A, DCAF13, DCP1B, DCTN6, DDRGK1, DDX27, DERL1, DHRS7B, DHX35, DIDO1, DIS3, DNAJC5, DNMT3B, DOCK9, DPM1, DSN1, EBAG9, EIF2S2, EIF6, ELAC1, ELOC, ELP2, ELP3, EMC2, ENTPD4, ENY2, ERGIC3, ERICH1, ESF1, EXOSC4, FAM110A, FAM91A1, FASTKD5, FBXO25, FKBP4, FNTA, GID8, GINS1, GMEB2, GOLGA7, GPAA1, GPALPP1, GPAT4, GRINA, GTF2E2, GTF2F2, GTF3A, GZF1, HM13, HSD17B4, HSF1, IKBKB, ING1, INTS10, INTS15, INTS6, INTS8, INTS9, ITPA, KAT6A, KPNA3, LEPROTL1, LONRF1, LRRC14, LSM1, LSM14B, MAF1, MAK16, MALSU1, MAP2K4, MAVS, MBD1, MCPH1, ME2, MED30, MFHAS1, MGME1, MICU2, MIMS1, MKKS, MOCS3, MPHOSPH8, MPRIP, MRGBP, MRPL13, MRPL15, MRPL57, MRPS26, MRPS31, MTDH, MTERF3, MTFR1, MTG2, MTIF3, MTMR6, MTRF1, N4BP2L2, NAA20, NANP, NAXD, NCBP3, NCOA6, NDRG3, NDUFAF6, NDUFB9, NELFCD, NOP56, NSD3, NSFL1C, NSMAF, NSMCE2, NUFIP1, NXT1, OBI1, OGFR, OSER1, OTUD6B, OXR1, PABPC1, PAN3, PARP11, PCED1A, PCID2, PCIF1, PCM1, PDRG1, PDS5B, PEDS1, PEDS1-UBE2V1, PEX2, PFDN4, PIGU, POFUT1, POLB, POLR1D, POLR3D, POMP, PPP2CB, PRELID3B, PRPF6, PSMA7, PSMF1, PTDSS1, PTK2, PTPN1, PTPRA, PUF60, PXMP4, PYCR3, R3HCC1, RAB22A, RAB2A, RAB5IF, RAD21, RAE1, RALGAPB, RALY, RB1CC1, RBBP9, RBIS, RHNO1, RIDA, RIN2, RMDN1, RNF114, RNF139, ROMO1, RPL8, RPRD1B, RTF2, SAP18, SCAND1, SCRIB, SEC23B, SHARPIN, SLC25A32, SLC35H1, SLX4IP, SMAD2, SMAD4, SNRPB2, SNX2, STAU1, STK24, STK3, STK35, STX16, SUGT1, SUPT20H, TAF2, TAF4, TASP1, TATDN1, TBC1D20, TBC1D31, TERF1, TGIF2-RAB5IF, TGS1, THSD1, TIGD5, TM9SF4, TMEM11, TMEM230, TMEM65, TMEM67, TMEM68, TMEM70, TNFRSF10B, TNKS, TOM1L2, TOP1MT, TP53RK, TRAM1, TRAPPC9, TRIB1, TRIM35, TRMT6, TRPC4AP, TTI1, TTI2, TULP3, UBAC2, UBE2V1, UBE2W, UBOX5, UBR5, UBXN2B, UCKL1, UQCC1, USP22, USPL1, UTP23, VAPA, VAPB, VCPIP1, VDAC3, VIRMA, VPS16, VPS28, VPS36, VPS37A, WASHC5, WBP4, WDR36, XPO7, XRN2, YTHDF1, YWHAB, YWHAZ, ZC3H3, ZCCHC3, ZFP41, ZFP64, ZFTRAF1, ZNF16, ZNF250, ZNF251, ZNF34, ZNF623, ZNF7, ZNF706
Column: bjc2017208x10.xlsx-Supple_Table_3-Gene
Caption: Click here for additional data file

Paper: PMC5537504
